Gene lists read by software from the paper's tables and supplementary files (Rummagene). Names were converted to human gene symbols, whatever the organism studied; row order is not kept.

Genes (38): KCNJ1, UMOD, SLC15A4, CALB1, UBE2L6, IGFBP3, ALDOB, ABCG1, ATP6V0A4, LZTS3, ERBB4, COXFA4L2, SLC12A1, PTH1R, ALDOA, KNG1, CLDN8, ALDH6A1, SPAG4, PLPPR1, DCN, ENO2, DIAPH2, IFNGR2, NETO2, AHNAK2, RNASET2, CA9, GATA3, SFRP1, EGLN3, LCP2, SLC16A3, TFCP2L1, TCF21, MAL, CAV1, TMCC1
Column: v1.xml-Table_2-Gene

Genes (39): KCNJ10, COL23A1, HSF4, DDN, PNCK, RALYL, SLC22A8, GUCA2B, AQP2, HILPDA, HHATL, SLC12A1, KNG1, HS6ST2, MCHR1, CA9, DUSP9, NXPH4, UMOD, ANGPTL4, KCNN1, LBP, CD5L, COXFA4L2, NPHS2, KCNJ1, TMEM207, FABP7, TFAP2B, CALB1, FXYD4, CYP2J2, ESRRB, ENPP3, APOC1, HP, SOST, KISS1R, CLDN16
Column: v1.xml-Table_3-Gene

Genes (38): IGFBP2, SLC16A3, AREG, ANXA13, F2, GRIN1, FCAMR, C4A, RBP4, ANGPTL7, HRG, APOH, IDO2, NLRP10, KRT13, NLRC4, COXFA4L2, CPB2, CNDP2, CD5L, DKK1, APOA4, NALF2, ADAM7, CTXN3, RASGRF2, HK2, ANKRD37, HPD, UPP2, PZP, ZFP92, GPT, APOC3, AZGP1, A2M, AIRE, CRISP1
Column: v1.xml-Table_4-Gene

Paper: PMC4433424
